Paper: PMC9968501
Gene lists read by software from the paper's tables and supplementary files (Rummagene). Names were converted to human gene symbols, whatever the organism studied; row order is not kept.

Column: 11030_2023_10620_MOESM1_ESM.doc-0-Target_name
Caption: Supplementary file1 (DOC 1309 KB)
Genes (20): AKT1, CASP3, CASP8, EGFR, ESR1, ICAM1, IL6, MAPK14, MAPK8, MCL1, MMP2, MMP9, PLG, PPARG, REN, SIRT1, STAT3, SYK, TP53, VEGFA
